Gene lists read by software from the paper's tables and supplementary files (Rummagene). Names were converted to human gene symbols, whatever the organism studied; row order is not kept.

Genes (1787): TOMT CXCR3 CD302 OR51B6 NEU2 MFSD11 OR5M8 OR5B21 SLC17A3 OR10Q1 EDNRB TGDS SERPINF1 PROCR ADGRG5 ASAH2B MTNR1A OR2T5 BTBD17 OR2AG1 NMRK1 OR2A12 GPR21 ADRB1 OR6X1 OR4F3 OR1L4 HTR1B MYMK OR4D5 PPBP KLHDC10 DHX32 OR8K5 HSD11B1L P2RY10 OR4K1 CSNK1G3 LPAR1 OR4K5 OR52E8 OR7G2 OR4A47 OR5I1 OR52W1 KLHL27 OR8K3 DECR2 IL27 DDX19A OR1L8 LAMTOR2 KLHL34 MAP2K7 TAAR2 SERPINA11 NUDT11 TAS2R45 OR2M5 SERPINE2 MCHR2 CD2 CLEC9A OR10K1 TRAPPC2B IL24 CSNK1D PDCD1LG2 OR4C11 TAAR5 IGLON5 VN1R3 SMUG1 OR4N2 OR8B3 PMPCB NKG7 OR4C45 SCN3B GPR35 OR51T1 CCR10 PTGDR2 DECR1 KLHL36 MLNR ICOSLG TAAR8 RDH12 OR5F1 GPRC5C IDI1 CCND1 ACER1 PRKCD CCL21 SERPINB6 RGN CA4 CLEC3A DDX49 ACVR2A HPGD MAPKAPK2 CA7 MCHR1 OR4Q3 KBTBD2 STK17A HUS1 SDR9C7 GPER1 GPR88 S1PR2 OR4M2 HTR1A NUDT16 SLC18A1 OR11H2 TPMT TAS2R41 SFTPA1 IL12A OR2I1 CXCR5 FCGR2B RIGI TAS2R5 SPEGNB NPBWR1 CCL1 PRKACA SLC45A2 MMD2 ANTKMT BDKRB1 ADRA1D CA3 SLAMF1 KBTBD3 PAQR3 GALR3 NPBWR2 IL4 OR4K14 SKIC8 CDK7 AP3S2 CLEC4E OR2T33 OR2B11 CLMP MAS1 NHLRC3 OR10A4 MAPK11 OPN1MW3 KDSR HCRTR1 IRAK4 OR5H1 GPR34 KLHDC2 OR2T34 GLP1R DGUOK SWSAP1 SERPINA4 OR2T2 UTS2R HRH1 NUDT17 SDR16C5 OR2B2 ADORA1 MFSD2B PSG5 CA11 OR6N1 CA1 NIM1K SLC17A5 TAS2R39 PIM1 AGTR1 ULBP1 GPR173 IL3 CXCR2 SULT4A1 BUB3 NUDT22 STK11 OR52P1 POLR3H OR4M2B IL26 PEX11G GPR119 RXFP3 NPY4R2 HAVCR2 OR2A4 PRG3 OR6T1 WDR54 VSIG2 MYADM OR5V1 NMRK2 ANKRD29 NPFFR2 ARPC1A MAT2B TM4SF5 HCAR3 UQCRC1 GPR61 OR2G3 RRM2 ZDHHC7 CXADR SLC18A3 CSK OR11H1 TMEM150C ASB18 OR13C8 SLC2A11 KLHL11 WDR89 OR4M1 ASB12 SERPIND1 CTLA4 PON2 OR5B17 F2RL2 WDR45B SLC29A1 CD1C OR5AN1 MILR1 GPR37 OR8J3 PLD4 TXN IFNA16 OR4A5 OPRL1 OR5K1 DAPK3 OR8U1 HSD17B6 OR4L1 GPR52 KEAP1 MOK MAPK8 KLRK1 CD1E PCNA PGS1 DDX39A SNRNP40 F2R F3 TAS2R3 BCL2L10 RDH11 HTR2C IL15 PROKR1 MC3R PMP22 OR6C2 OR1J1 GPR82 OR10D3 P2RY11 EBI3 GFUS IFNA8 CDK3 CXCR4 TMEM272 SERPINB2 TACR3 CXCR6 SSTR4 OR2S2 AGTRAP OR4F15 GH1 PIM3 STK25 ACVR1C FBXO42 VPREB1 HTR2B OR4C3 CCNG2 RDH14 PSKH1 SLC68A1 MRGPRE CD300LD SLC2A8 IAH1 OR8D1 OR4S1 OR10V1 IFNE LEP OR13H1 NUDT15 F11R OR4E2 GPR152 MRGPRG MC1R TAAR9 TSSK4 OR11A1 PAAF1 UCK1 ERCC3 FFAR4 CNTF TSSK1B HSDL2 SERPINB3 SPAG6 ACKR3 DHRS13 GNB2 HSD11B2 SERPINF2 CIAO1 OR5H14 DUSP18 SLC16A9 SLC67A2 OXTR KDELR1 ULBP3 OR2L3 OR2AE1 SERPINB8 SLC16A5 KLRG1 GAN IFNA17 WDR5B CDKN3 GH2 CD300E SLC16A4 OR2D2 SERPINA7 ARMH1 ASB10 OR4N5 KLHL7 TP53RK OR52I1 TM4SF1 OR5L2 OR10P1 SERPINB4 OR1J2 OR1E1 ASB2 DRD2 EMP3 CHRM5 IL10RB SSR4 REG1A EDNRA SCTR TRIB2 STK40 STK32B BDKRB2 KLHL4 OPN1SW MC5R ACKR5 CLCF1 TEC TAS2R1 ANKRD16 MRGPRD OR6C65 OR13C4 CSF2 OR52N5 RGR OR4D2 GPR75 LIF PTGIR PSMD10 SERPINE1 IFNW1 HSD17B10 TMEM35A SERPINB1 SLC17A2 FEM1A KLHL8 HSD17B14 MAP2K4 PEX7 KDELR2 ADORA3 GALR1 OR6C74 CCND2 NMBR DDX52 PTGER3 DRD4 PTH2R OR52N2 XCR1 RECQL IFNA10 OR8I2 RABEPK BTN3A2 OR1E2 IFNL4 KBTBD11 DDX47 DYNLRB1 MAPKAPK3 FPR1 KBTBD6 GPR15 SLC2A7 GPR6 GALE SERPINB11 DAW1 WDR31 JAM2 HLA-DQB1 OR7D4 OR5D3 OR1S1 CCL7 HTR2A OR2A7 TMBIM1 CA10 OR10H5 TMEM196 PLAAT1 GPR4 TSSK3 OPRK1 GPR42 KLHDC8A SLC16A6 CCR2 OR6V1 SLC60A2 FCGR3A CNIH4 VKORC1L1 AURKA CSNK1A1L MRGPRF NTM OR13G1 OR51G2 GPR139 OR2H1 SERPINB12 IFNA2 CCRL2 VRK1 REG1B TAS2R20 OR5B2 OR5L1 PRKACB OR4X2 FAR2 PRKCA OR2G6 OR51I1 RRH OR2T8 NEK6 CMPK1 KLHL14 OR1R1 OPN1LW ICOS CDK9 ANKRD30BL DAPK2 CNR2 OR8H1 NMUR2 FCGR3B SSTR1 SLC46A3 OR4C12 WDR83 PAK1IP1 EMP2 GPR37L1 DNAAF10 KLHL38 OR4K13 AGTR2 VPREB3 CA5A GPR171 BMX SULT2A1 OPN1MW2 SDR42E1 LY86 OR10AG1 OR2W1 RAD54L NUDT4 OR5H2 DUSP29 OR4F5 SEC13 ESD S1PR5 OR1M1 GRINA CD274 OR2V2 CCNI GPR26 KLHL9 CDK6 KISS1R GPR68 HTR1E BAK1 OR10G7 POLD1 NUDT4B CDK5 OR6C1 ANKRD7 OR1D5 PRLHR CALCRL ADORA2B OPCML MAPK12 GNRHR CAMK1 PTGFR NUDT10 CSNK2A1 OR2AP1 SLC29A4 CCNG1 SLC46A1 PIF1 ULBP2 SLC75A1 OR5K3 NTSR2 CCKAR OR5K2 OR2L8 SRPK3 MAPK10 OPRM1 OR5M9 RDH10 NPY4R HSD17B3 TRAPPC2L KDELR3 OR7D2 TMEM150B OR3A3 TAS2R30 PLD6 CKLF OR10H3 KPNA3 PGAP4 SIGLEC15 OR5AR1 SLC37A4 AKT2 OR11H6 ASB6 PTP4A3 OR13C9 GPR32 OR4F17 RIPK4 DHX36 DCAKD SBK1 TRA RXFP4 OR9A4 SLC18A2 SLC46A2 OR9A2 CLEC4C SLC43A3 OR2M2 CLEC2A OR5M10 OXGR1 PIM2 SPR TNNI3K IL19 FZD4 HSD17B13 CEACAM21 GPR161 SH3BGRL GPR174 APMAP ICAM2 TAS2R9 MAP2K5 OR5AU1 OR8J1 ULK3 LPAR2 OR10X1 OR51B5 CLDND2 CDK4 OR6B2 OR51E1 ADIPOR1 CDK19 SLC2A3 CSNK1E GPR101 UXS1 P2RY8 HRH4 PAQR6 IFNL3 OR10H1 SLC37A2 LIMK1 DIPK2A XRCC2 ASB4 SCN2B OR6Y1 UCK2 KLHL21 THY1 NDUFA9 MRGPRX1 MBL2 TACR2 PHKG1 PHKG2 PBK GPR33 PRKX DNASE2B TNK1 HTR5A HELLS LTB4R OR52B2 QDPR CHD1L KLHL40 OR5M3 RRM1 SLC16A7 CEACAM8 SERPINB10 OR6C4 CCND3 LPAR3 TAAR1 KPNA7 OR14A2 PSG2 GPR85 OR2T11 OR4C46 PFN2 BTBD2 SEH1L GPR3 GNB3 VIPR1 OR56A5 CXCR1 CLK1 GCGR OR5D16 PECR NEK7 HLA-F SFTPA2 GPR142 SLC51A OR7E24 TMEM184A GHITM CD86 OR6K2 OR6Q1 BCL2 CSHL1 OR11H12 GPA33 CHRM4 BID IL23A FEM1C CLK4 NFKBIB OR8G5 FBXW4 OR8B12 EMP1 KLHL15 TAS2R46 GPR148 OR1Q1 DRD3 DHRS3 MAPK13 KLHL13 JAM3 HSD17B11 DHX33 RDH13 GPR143 HLA-B NUP37 MAPK1 OR5AK2 ASB7 IL2 FEN1 STK32A KLHL31 CLEC4D ASB11 SLC52A3 TAS2R40 PLAAT4 ELP6 OR4K15 DHX58 ANKRD23 OR52A5 OR6C3 NPY2R CBR4 MAP2K1 OR51V1 CSH1 OR6A2 DDX19B OR1F1 HUS1B KPNA4 SMARCAL1 BCL2L2 GPR137B HLA-E CALCR OR9K2 MR1 DHRSX KLRB1 OR2B6 OR8D2 SERPINB5 TSSK6 HCAR1 CD200R1L NPC2 GNB1L OLR1 CDK8 OR52E2 OR6B3 OR10G8 WDR77 AKT1 SERPINC1 OR2C3 PTGDR OR52E4 MARVELD1 CSTF1 OR8D4 KLHL42 WDR82 CDKL4 CCL19 OR2T27 SLC2A4 APOH C5AR1 TACR1 GPR39 SLC18B1 CSNK1G2 SLC17A9 TRIB1 OR51C1 GNB1 HLA-DRB4 OR7C2 NUDT14 AK1 PSKH2 IL34 KLHL25 AGT FPR3 SLC17A1 FEM1B OR12D1 P2RY6 CLEC2B HFE CCKBR OR10J4 CD1A KLRD1 OR8J2 OR2T1 OR14C36 VN1R5 TAS2R14 SSTR3 OR10G4 OR56A1 CRHR2 UNC93A OR6B1 CMTM8 OR1D4 GPRC5B OR9I1 GPR63 NEU1 OR10G3 TMCO6 TAAR6 OR2AJ1 HLA-DPB1 ACVR1B OR4K17 SERPINB7 STK16 KLHL17 CCR1 OR5W2 PLLP KLHL12 KLRF2 OR10A3 RDH8 PLP2 IRAK2 DHRS4 CDK2 OR8G1 SLC16A13 FAIM2 CMTM7 OR51Q1 OPN1MW OR7C1 GPR12 OR7A17 P2RY1 DHRS2 PLD5 SERPINA3 GLP2R CD8B OR1D2 OR2M4 MAP2K2 PRKACG TMEM187 OR51I2 SLC2A14 OR52E6 ANKDD1B SLC67A1 OR56A3 BCL2A1 GSK3A NUDT2 OR5D13 CSNK2A2 CLEC4A S1PR4 IL22RA2 CDK20 GPR45 OR2J3 CBR3 OR12D3 CLEC3B OR9Q1 OR6K6 HSD17B8 OR3A2 PGAP3 CCR4 IDNK OR8H2 SLC50A1 REG4 LPAR6 OR4D10 SERPINA10 AKT3 AK2 OR2AG2 GPRC5A STK17B BMPR1B ASB1 ASB14 SLC16A1 IL9 NHLRC1 OR13C5 OR13C3 GNB5 CD8B2 BTBD1 OR5K4 GHRHR GIPR OR4K3 SUCNR1 TRIB3 OR52K2 PAK6 EIF3I FCGR2A ENC1 DNPH1 OR10G9 OR1B1 FPR2 OR2H2 WDR74 OR52K1 DRAM2 TYMS UNG CD58 CLEC2D OR10A5 IL13 HYKK SLC16A11 HLA-C AAMP NSDHL OR4D1 OR14A16 BRS3 OPN3 OR2K2 EGLN3 CCL8 NLK HLA-DMB ASB3 OR5B3 DHRS7 KBTBD12 CD48 OR2C1 NDUFA10 STRAP IFNL2 DHFR2 SPNS3 SLC71A2 WDR73 TAS2R31 OR51F1 SULT1A3 CDK1 OR51G1 CHRM1 RAD54B TAS2R10 DCAF4L1 GUK1 OPRD1 CSF3 OR10G6 ANKRD55 ACER3 CCNQ KLHL33 MC4R STRADB SLC2A5 LPAR4 HRH2 CYSLTR2 CEACAM7 CLEC2L OR52M1 OR52I2 GPR22 OR2T4 CA6 DRAM1 OR5C1 HLA-DRB1 CYB561D1 DUSP28 SULT1A4 OR4D9 IFNK OR3A1 SLC49A4 CDKL1 OR56B4 EPO CA14 SERPINE3 OR10T2 TGFBR1 KLHDC3 IL1R2 TAS2R16 FFAR3 VRK3 OR52D1 RRM2B KBTBD7 CD200R1 OR51A4 CCR6 MRGPRX3 GPN3 OR1S2 OR5J2 CDK16 DDX25 F2RL1 SLC2A6 HRH3 P2RY4 PGAP2 OR5P3 SERPINA5 DUSP14 CCNJ OR2M3 CCL28 CCNC TMEM47 OR2F1 DUSP22 CD80 MAP2K3 OR8B2 COQ7 IFNA6 CDK10 LIMK2 CD1D OR14L1 PTK6 PTAFR DUSP13B OR2B8 TPRA1 MAP3K8 CADM4 OR13J1 TSSK2 SBK2 IL10 KLHL1 SERPINA1 IFNL1 ADGRG3 OR2V1 OR2AK2 OR1C1 IL22 WDR38 C20orf204 OR8B4 OR56B1 CYSLTR1 DHX15 MRM2 SSTR2 DCAF7 OR2M7 THOC6 OR2J1 KLRC2 OR2T7 OR56B2 CSNK2A3 OR4E1 HTR4 OR2L5 NUP43 POMK WDR45 OR2T29 ESAM SELENBP1 RFXANK SLC2A1 LOC102723407 ATP6V0C FANK1 OR5A1 CSNK1G1 TMIGD3 OR10A7 SLC33A2 PTPMT1 CCL11 NTMT1 DHRS7B CAMK1D ASB8 ANKRD1 CRTAM SBK3 RAE1 OR1A2 MAPK9 GPR146 DYRK4 CD46 NEGR1 TAS2R19 ADIPOR2 OR5BS1 OR6P1 OR51S1 OR5A2 OR10H4 CCNH MFSD8 KBTBD13 OR8U9 RAD51B SERPINB13 AVPR1A RAD9A TMEM50A CILK1 REG3G TSPO2 TAS2R60 KLHL24 ANKRD61 REG3A ANKDD1A ARPC1B DIPK1A P2RY2 SLAMF9 TAS2R7 OR1A1 SLC29A2 SPNS1 ACKR4 SLC29A3 OR51M1 OR2D3 DUSP26 ADRA2C PTGER1 SLC16A12 STK26 CD55 CA13 SSPN MFSD1 CCNP IFNA13 POLR2G HLA-A CDK15 OR10H2 OR6M1 LTB4R2 DQX1 AVPR2 OR8H3 PDIK1L KLHL32 RDH16 SERPINB9 NPY5R CLEC19A HSD3B2 PTCD2 OR6C75 OR51A2 OR51E2 GLMN EIPR1 OR52B6 OR51B2 GPR87 OR8U8 CA12 MTNR1B OR4C5 PON1 DHRS11 OR10R2 OR2J2 KLHDC8B PTP4A1 DRD5 GSK3B DDX55 TAS2R38 RHO KLHL28 CCNO OR10AC1 OR4S2 STK24 ANKK1 ANKRD65 AK3 RAD1 BDH1 HCAR2 OR6K3 KLHL10 IL21 OR52R1 ACVRL1 PLK1 NXNL2 OR14I1 PAQR8 OR4F21 OR5B12 NMUR1 LAMTOR3 SULT1C3 KLRF1 TAS2R33 NTSR1 MYLK4 DHRS9 OR8B8 TXNL4B TAS2R36 IL3RA MFSD12 GPR55 MARCHF2 OR11H7 RAET1L GHSR P2RY13 PREB LSAMP IRAK3 SLC37A3 MALL GPR157 P2RY14 OR6S1 CCNI2 PRKCG GAMT ADRB3 FBXW2 NEK2 DCK ELP5 SERPINA9 GPR50 OR14K1 HSD17B2 ATXN10 OR11H4 RIPK3 OR4D6 OR2T6 OR9Q2 OR7A5 GPR20 MAL TRAPPC2 CCIN RAD51D IFNA7 PFN1 B2M OR2AT4 TDP1 RAET1E NMRAL1 OR5T2 ACVR2B HSD17B7 CLEC6A CCR7 TXNL4A KLHL6 CAMKK2 OR1G1 TK1 OR4X1 PAQR4 SULT1A1 GNB4 OR10A2 OR8S1 OR2A2 F2RL3 OR10C1 SERPINA12 OR4C6 OR2A25 PNCK GLRX OR51L1 ASB5 TXN2 OR52N1 CLEC5A OR56A4 NUDT3 HSD3B1 COMTD1 LPAR5 RACK1 CLK2 OR4C15 OR4C16 HSDL1 OR6C76 DIPK2B GPR65 GPR78 FFAR1 WDR53 RBBP7 DDX39B MOS VSTM5 IFNA4 KLRC1 PAK4 GPR180 OR5T1 TAS2R4 SERPINH1 OR8U3 DCAF4L2 GPR135 BAX GRPR POLR2E GPR183 MC2R CD300LB HTR6 CAB39L OR5P2 GPR150 SERPINI2 HLA-DQB2 FCGR2C NFKBID OR7A10 KLHL30 KLHL20 OR7G1 HTATIP2 POC1A BOK POLR2C CCR3 TMBIM4 OR52A1 RDH5 WDR5 DMC1 ALKBH7 GPR25 IL6 EEF1AKMT4 CA8 PON3 OR5AP2 SLC60A1 PAK1 PTGER2 CSKMT NPFFR1 OR2T35 ADTRP NUDT1 PMPCA OR51B4 SLC19A2 DHX40 PFN4 TMEM50B LAMTOR4 PAQR7 OR10G2 OR5AS1 CNR1 OR51F2 IL7 GPR17 DIPK1B SIRPB1 OR1L1 OR10Z1 TRHR OR5H15 OR52H1 PTP4A2 OXER1 NPSR1 CNIH1 HLA-DRB5 TMEM37 GPR27 ADRA1A KLHL41 ASB16 OR2A1 WWOX CA2 NUDT16L1 LAIR2 CMKLR1 PLD3 OR52E5 IFNB1 OR6N2 GALR2 OR4D11 DHX35 KLHL35 OR1N2 SLAMF7 FLVCR2 OR4P4 LIM2 DUSP23 STRADA C5AR2 GPR151 PRKCQ TAS2R8 XRCC3 OR2F2 PAQR5 VSTM4 OR1I1 OR1K1 OR5M11 OR51D1 USP27X MS4A3 DUSP19 SLC71A1 DNASE2 OR5D18 TAS2R43 SSTR5 SERPINA2 OR5M1 SLC61A1 OR5H6 SOD1 PIP NTPCR OR9G4 THOC3 CSH2 SCN1B HCRTR2 STYK1 AK4 CDK17 SLC16A3 KLHL5 OR2A42 KLHL23 MICB MRGPRX4 HSD17B12 IL31 HSD17B1 HLA-DRB3 TMEM184B DDX6 OR6C68 MAPK14 MS4A13 OR2W3 KLHL22 GPR31 SDR39U1 PMVK MAL2 CDK18 C10orf53 ANKRD9 CCL2 SVOPL TAS2R13 S1PR1 IFNA5 ASB9 CRHR1 SLC16A10 SLC2A2 ADCYAP1R1 DCAF12 GPR132 DHFR BCL2L1 GPR162 STYX OR52J3 DIPK1C P2RY12 VN1R1 FGR SRPK1 ADRB2 MICA PLAAT2 TMEM217B OR11L1 OR11G2 NUDT8 VCPKMT CD300H OR8A1 OR4F6 CLEC1B OR9G9 OR4K2 PAFAH1B1 GLRX5 MMD OR5AL1 MAS1L OR2T3 DHRS7C PLA2G6 DTYMK BCL2L15 ACKR2 LOC112268384 TREML4 IL20 GPR62 SLC16A8 ACKR1 PROKR2 OR13F1 SIRPG OR4N4C PAK5 OR13D1 GPR176 OR2B3 AZGP1 GPRC5D PAQR9 KLHL3 TMEM86A GPR84 OR6C70 OR2A5 CLEC7A OR2L2 RBBP4 OR1J4 NPY1R AURKB OR2T10 OR10S1 OR2L13 WDR55 OR12D2 CDK14 MAP2K6 TMBIM6 NFKBIA OR4N4 CADM3 BCL3 OR10A6 SH3BGRL3 BDH2 OR9G1 IRAK1 CD28 SGK1 OPN4 PRL MS4A5 GPR137 VIPR2 ASB13 SERPINI1 TK2 OR10J5 SLC16A14 CCR9 FFAR2 DRD1 SDR42E2 CSNK1A1 OR2A14 CTF1 ACER2 GPR19 AK6 VN1R4 OR5AC2 OR13C2 SULT1C4 VKORC1 DUSP21 CA5B IL11 TMEM140 AURKC VN1R2 KLHL2 OR52B4 CLN3 UQCRC2 OR1L6 CMKLR2 CD47 OR52N4 NCR3 MRGPRX2 OR2G2 GPR18 CEACAM6 CD200 CX3CR1 SGK2 RAD51C IFNA14 OR4B1 SERPINA6 OR2Z1 QRFPR DYNLRB2 GPR141 OR8K1 DUSP3 CHRM2 ERCC8 HSD3B7 OR1L3 CCR5 AP3S1 APLNR CD84 CD160 OR4A16 RSKR PTGER4 KBTBD8 GPR83 PRG2 HTR1D ADRA2A MAPK3 OR7G3 KLHL26 TAS2R50 UHMK1 PFN3 OR1N1 OR6F1 OR8G3 HSD11B1 SLC52A2 CMTM6 JAGN1 TAS2R42 DHRS12 ADORA2A SLC52A1 IFNGR2 OR4Q2 MOSMO MYADML2 SLC19A3 CCL20 OR52L1 OR10AD1 OR6J1 HTR1F GPR137C AGER GMDS CACFD1 ADRA2B KLHL18 DCXR OR2T12 ADRA1B S1PR3 OPN5 OR13A1 DHRS1 CCR8 CD1B FCGRT DCLK3 IDI2 OR10J1 KLRC3 OR10W1 OR4A15 OR2Y1 OR4C13 FCER1A AVPR1B GPBAR1 OR52E1 OR5T3 OR51A7 SLC17A4 KLHDC9 IFNA21 OR5D14 OR14J1 OR10K2 HLA-G TBXA2R SERPING1 PAK2 MLST8 DDX28 OR6C6 ASB15 HTR7 KLHDC1 CD69 CBR1
Column: 44320_2026_200_MOESM6_ESM.xlsx-Dataset_EV2-human_gene_name

Paper: PMC13230584
